Paper: PMC7338499
Gene lists read by software from the paper's tables and supplementary files (Rummagene). Names were converted to human gene symbols, whatever the organism studied; row order is not kept.

Column: 41420_2020_Article_290.nxml--Gene_symbols
Caption: 2.0 and ≤2.0, 42 upregulated and 4 downregulated compared with in control cells (Fig. **3**)  Significant changing transcription factors in DCA-treated GES-1 cell lineATF3ATF4CEBPACEBPBCEBPGE2F1E2F6EGR1ELK1ESR1FOSFOXA2FOXG1GATA1GATA3GTF2BHAND1HNF1AHNF4AHSF1IRF1JUNBMAXMEF2AMEF2CMYCMYF5MYOD1NFATC2NFKB1PAX6POU2AF1PPARAPPARGRELBSMAD1STAT1STAT2TP53B2MID1SMAD9TFAP2AACTB
Genes (6): MUC13 CDX2 MUC5AC GAPDH ALPI KLF4

Column: 41420_2020_Article_290.nxml--Gene_symbol
Genes (44): IRF1 GATA3 TP53 PPARA PAX6 EGR1 ID1 TFAP2A HNF1A ATF3 CEBPA GATA1 HSF1 SMAD1 FOXA2 CEBPG ELK1 NFKB1 ESR1 STAT2 MAX STAT1 RELB MEF2A POU2AF1 NFATC2 E2F6 SMAD9 HAND1 MYF5 ACTB FOS FOXG1 MYC HNF4A JUNB B2M MYOD1 PPARG E2F1 GTF2B CEBPB ATF4 MEF2C
